Paper: PMC10724946
Gene lists read by software from the paper's tables and supplementary files (Rummagene). Names were converted to human gene symbols, whatever the organism studied; row order is not kept.

Column: 13045_2023_1517_MOESM1_ESM.docx-4-PCPIC
Caption: large-scale -omics studies predominantly centered around transcriptomics which has some substantial discordance with proteomics [**1**]  Additional file 1. Supplemental Results; Methods; Supplemental Figure Legend; Fig. S1. The overall workflow of pan-cancer proteome network analysis; Fig. S2. Enriched hallmark pathways in DEP signatures; Fig. S3.. Overview of differentially expressed proteins; Fig. S4.. Predictive power of mRNA and protein expressions of proteome-specific DEPs; Fig. S5.. Subnetworks of the top protein modules in each cancer type in Fig. 1E; Fig. S6.. Preserved or proteome-specific co-expressed protein modules in the respective transcriptome; Fig. S7.. Workflow of the Pan-cancer protein interaction community (PCPIC) analysis; Fig. S8.. Most enriched pathways in PCPIC cores; Fig. S9.. Cross-talk across distinct PCPICs; Fig. S10.. Top hub genes in protein co-expression networks; Fig. S11.. Enrichment of various protein signatures in the cancer essential genes identified by the in vitro screening in the Archilles database; Fig. S12.. Comparison of proteome (PR) and transcriptome (TX) network connectivity in each cancer type; Fig. S13.. Enriched hallmark pathways in proteome- (PR) or transcriptome-(TX) specific hub genes, or shared hub genes in PR and TX; Fig. S14.. Validated drivers by gene perturbations signatures in cancer cells from LINCS database; Fig. S15.. Evaluation of TCGA Pan-cancer atlas (PanCanAtlas) and CPTAC transcriptome (TX) cohorts for proteome module preservation analysis; Supplemental Table Legend; Table S1. Description of the cancer proteome datasets; Table S2. Summary of differentially expressed protein (DEP) signatures; Table S3. The number of differentially expressed proteins (DEPs) in each cancer type and the number of proteome specific DEPs, i.e., DEPs without differential expression at the mRNA level in the respective tumor transcriptome; Table S4. Numbers of protein and mRNA modules by MEGENA; Table S5. List of core proteins in Pan-cancer protein interaction communities (PCPICs)
Genes (11): C5 C9 C6 C2 PLAC8 SUPT20H BBS9 C7 C12orf57 C4A C3
